Gene lists read by software from the paper's tables and supplementary files (Rummagene). Names were converted to human gene symbols, whatever the organism studied; row order is not kept.

Genes (661): BPIFA2, PRR11, GINS2, TFAP2A, SLC46A2, CALU, CGNL1, CD109, MMP13, PRODH, TMEM37, PERP, SCNN1G, KIF20A, KIF11, SLPI, BPIFB2, MSLN, RFC4, ALOX15B, H3C10, MS4A15, EXO1, LMTK1, TGFBI, TENT5A, CENPI, GADD45G, HILPDA, CDH3, EREG, RND3, C3, SNCG, FGA, PEBP4, GLTPD2, RHOB, ALDH3A2, PSCA, SCNN1A, POSTN, LTA4H, TCIM, PTTG1, STAT1, TMEM163, CD55, PRRT1B, FAM111B, PLK4, CENPK, TBC1D2, PTPN13, GPC4, SLC14A2, GPRC5C, CDC20, VEGFD, ACADSB, GPX8, RAP1GAP, PLK1, MAGEA3, TDRP, MALL, CYFIP2, SLC34A2, GINS1, KRT80, CRYM, CPAMD8, FOSL1, DUOXA1, MMP1, RACGAP1, KPNA2, DEPDC1, PTPRH, FOS, LYPD3, SDR16C5, KNDC1, NR0B2, TPPP3, PLEK2, SCGB1A1, SCTR, ERO1A, GFRA3, B3GNT5, TMEM45A, FOLR1, HNF1B, BPIFA1, MTUS1, SHISA2, MMP7, EPHB2, CDC45, GGH, PALLD, SLC44A4, CCN4, FGG, ABCA3, DSG2, FKBP10, SKA3, SIAE, NEIL3, IRX1, ANLN, EGFL7, OTULINL, GKN2, PRRX2, BRCA1, NDC80, RPH3AL, LTF, LAMC2, KCNQ1, STEAP4, GMPR, TMPRSS11E, COL5A2, H2BC11, KRT81, CTHRC1, ATOH8, ARHGAP11A, SPINK1, CIP2A, C16orf89, MMP12, DCBLD2, FLRT3, SPC25, PGC, COL11A1, ALDH2, ITGA11, LY6K, LMO3, KIF12, RORC, SFTPA2, TESC, C7, SFTA2, PGM2, MUC3A, PLA2G10, BCAM, SEMA3C, CDK6, TSPAN11, GBP5, MCM6, KLHL5, LRRC15, COL12A1, COXFA4L3, CXCL8, SFTPC, IDO1, PRR15, ALPL, MID1IP1, ADRA2A, CSAG1, SOD3, SAA1, NRGN, IRX6, CENPE, ANKRD65, TNS1, VTCN1, CXCL10, ADGRF4, PIGR, MUC1, CALCA, AKR1B10, ESYT3, ARHGAP44, SLC6A8, DLC1, CKAP2L, GBP1, CST3, PPP1R13B, BTG2, GGTLC1, MSMB, CTSE, ELAPOR1, HMGA2, UNC13B, ECT2, ZNF710, GPC6, NUF2, MTFR2, SMIM10L2A, NDNF, APOBEC3B, B3GNT8, ASF1B, CLIC6, EYA2, AK1, NAPSA, CDK1, DKK1, ATP2C2, FBLN5, CACNA2D2, GALNT14, CDKN2A, CCNA2, ZNF750, SLC22A3, SCGB3A2, IGFBP3, FOXA2, GPRC5A, C4BPA, SULF1, CXCL17, AURKA, CAPN8, CDT1, EIF4EBP1, TMPRSS2, BUB1B, CCNB1, RNASE1, INMT, NFIX, LPCAT1, KIFC1, MMP9, ACKR1, CHIA, RPL39L, RHOV, AGPAT2, MFAP4, AOC1, KIF23, CBR1, ROS1, IL33, UBTD1, ZWINT, AHCYL2, KLK12, GSTA1, TWIST1, PLA2G4F, KCNK3, DOK4, SPATS2L, BOK, MXRA5, H2AC13, CLU, MET, HTR1D, MCM2, MACROD2, PKIB, H2AC8, CABLES1, HMGA1, SCUBE2, IGF2BP2, ELN, LDHD, PIMREG, B3GNT3, AQP3, H1-4, NCCRP1, RND1, CLEC3B, CILP, ZFP36, MT-ND6, HAS3, BMP2, COL25A1, KIF18B, HOXB7, PXMP4, HMMR, RRM2, PLXNA2, CXCL9, ERO1B, TCN1, CRABP2, GPD1L, HP, ABO, SPC24, SACK1E, ATP11A, SLC39A8, CLDN2, MMP28, CSF3R, TNS2, ARL14, STYK1, TACC2, SLC16A1, CACNG4, CRTAC1, TK1, PKP2, SPINK5, PPP1R1B, KLK6, HBA2, CNGA3, HOPX, COL3A1, SPHK1, AGR3, CDK2AP2, NCAPG, CTSH, CHRDL1, GJB2, CDA, FCER1A, PLA2G1B, GRAMD2A, DMBT1, CISH, MKI67, CCL11, BMP3, H2BC8, FCGRT, ZBTB16, GJB1, MAGEA12, DUSP1, ASPM, SERPIND1, ADAM12, ADGRD1, CERS4, AHNAK2, DPYSL2, LGI3, CPD, KCNJ15, RCAN2, FSCN1, SFTPA1, GCLC, GZMB, FCN3, CENPU, NCAPG2, CXCL2, ADAMDEC1, MTARC2, MYBL2, CIT, PFN2, RETN, SNX30, C5, SFTPB, PGM2L1, CFAP221, FAM3C, LRRK2, TROAP, MUC21, HPN, CYP4B1, SORCS2, RBPMS, SLC7A8, SHE, SLC26A9, ORC1, RHPN2, C11orf96, PER1, RNF145, TRIP13, NR4A1, AQP1, SPP1, AIM2, FOXM1, ATAD3C, C2, ADGRF5, ACSL5, PRR15L, NINJ2, PLA2G12B, SFRP2, PMM1, SLC22A31, ESAM, SUSD2, CENPF, NKX2-1, MECOM, TMEM125, CIRBP, GREM1, COL1A2, PARM1, SERPINE1, DTL, TFRC, HSD17B6, TNS4, DSCC1, C1orf210, EZH2, MAD2L1, ITGB8, BUB1, CLDN18, CDCA8, C1orf116, GPR176, SPAG5, COX4I2, ADM, RHOBTB2, CHEK1, TMEM156, KIT, UCHL1, CYB5A, GGT6, TOP2A, SLC7A2, HLF, CDCA4, HABP2, MFSD2A, KLK13, ODC1, KIF14, PCP4L1, PDE4D, FXYD4, VCAN, FBXO32, NEK2, TSPAN7, MUC4, CCNB2, TNNT1, TCF7L1, UBE2T, CDCA3, DEPDC1B, IQGAP3, STIL, SPDEF, CENPM, GDF15, MAOA, GEM, LOXL2, SERPINA1, TMEM59L, SEC14L6, EGR1, KRT6A, ANKRD29, ERN2, RASD1, WDHD1, FOSB, WFDC2, CDCP1, VSIG2, CDCA5, CENPA, TSKU, BMAL2, LOX, TTK, SLC2A1, TPX2, AURKB, ADH1B, CDC6, IRX2, PNMA2, FN1, CXCL11, TFCP2L1, ATP8A1, S100A2, A2M, ASCL1, MUC5B, VIPR1, IGF2BP3, STEAP1, UBE2C, CAVIN2, SKA1, PMAIP1, ATP13A4, SLC47A1, SFTPD, CFTR, SRPX2, ARSL, BTBD9, CEP55, DRAM1, SCNN1B, MELTF, STMN1, AMIGO2, DSP, AGER, SYBU, COL7A1, ENTPD3, KRT16, MELK, AQP4, FRMD6, RAD51AP1, KIF2C, DACT2, CDCA2, TFF3, CDKL2, INHBA, VWA2, RAD51, PBK, PFKP, AQP7, DLGAP5, STING1, PLAU, ZNF385B, SCGB3A1, LAMP3, SHCBP1, CAPN9, KLK11, ST6GALNAC4, MCM4, ITGA2, ALDH3B1, PRDM16, TST, MBIP, KIF4A, STXBP1, SERPINB5, BARX1, TNFAIP6, WIF1, KCNN4, ACOX2, RPS6KA2, GTSE1, MARCKS, CCNE1, MMD, TPBG, AQP5, RASSF7, NPC2, CTSV, CLIC3, LMNB1, MMP14, TMEM158, KRT17, MMP11, FGFBP1, C9orf152, MLPH, GJB3, IRX5, ORM2, SEMA3A, SPOCK1, CST6, THBS2, PCSK2, RFTN1, BIRC5, SERPINF2, CDKN3, E2F8, SACK1D, SLC7A5, STEAP2, CD1A, PLOD2, ABCC6, NCAPH, CITED2, CD207, CEBPD, OR2I1, ST3GAL5, COL1A1, CENPW, MTURN, UHRF1, CLMP, NGEF, ORM1, FGL1, KLF15, RFLNA, UBE2S, IGFBP2, PHYHD1, FBP1, CREB3L1, PRAME, MCM10, KIF15, IL20RB, MAGEA6, DSC2, EPHX1, FMO5, IRX3, LPL, SLC16A11, AK4, TDRD10, CAT, MUCL3, HJURP, SELENBP1, EGLN3, CKS1B, PCDH7, CRLF1, DUOX1
Column: IJOG-2026-4944325-s011.xlsx-C1_vs_C2-Unnamed_0

Genes (2083): COL15A1, E2F1, BRCA1, HAVCR2, DPT, ESYT3, PGM2, LGALS3BP, OPLAH, LSP1, TNFRSF18, CAPN9, DEPDC7, CRACR2B, PMEPA1, THBS2, DUOXA1, LCN12, PLXDC2, MITF, GPRIN1, ZNF300, SLC2A5, NECAB3, CCL8, CD69, TMEM108, SLC25A4, NEDD9, ACSS1, DSN1, ADGRF4, PCBD1, RESF1, SLPI, RAD54L, COL8A2, TNFSF4, CST3, LILRB2, RMDN2, CDK2, INHBA, KIFC1, TUBA1C, GINS4, APOL1, RBPMS, TFAP2E, GPX3, FPR3, DACT1, MMP12, C1QTNF6, ATAD5, NMD3, GXYLT2, TMEM9, TDRD10, H2AC8, ITPKC, KLF15, SLC6A20, THBS1, KCTD17, SLC75A1, CCNE2, ITGB1, GSTA4, FXYD4, PLAC8, CDK5R1, KCTD12, FYN, BCAR3, PIP4K2A, EBPL, HSD11B1, MT1A, SLC7A7, FIBIN, ST6GALNAC1, DEPDC1B, GPX2, PLD3, DCK, LRP1, NRIP3, EPHX2, CKS1B, H2BC11, BARX1, TRIM59, NPTX2, TCF19, IFIT3, RND1, SLCO2B1, STAT1, RAD51, CXCL17, MELK, VOPP1, RBP1, TMTC3, ANXA1, RECQL4, SMAGP, NECTIN4, NFKBIZ, CDCA4, GCNT1, PRIM1, AK1, DNMT3B, NAMPT, ZNF750, FABP3, OAS1, COL6A3, LOC102723407, BFAR, CHID1, INPP5D, ADCY3, HPRT1, MMP1, CENPN, RNASE2, CHI3L2, KNL1, C18orf54, UHRF1, ALDH3A1, COL10A1, CLPSL2, TCEA3, GINS1, MEGF9, TUBA1B, GPR84, ALCAM, CLEC7A, TMEM92, OSGIN2, TDP1, MMP14, GZMH, CLIC3, ATP1A1, SPDEF, WFDC5, B3GNT6, FEN1, GALNTL6, SECISBP2L, KCNK3, IRX3, HELLS, TMEM156, BMP8A, MB21D2, BCL10, HGSNAT, PTGS2, AMBP, AVPI1, DGAT1, TTK, LRRC15, IER3, OVGP1, CD2, TMEM200B, GRIN2D, EEPD1, UBA6, LAT2, TCIM, POLR2L, CCNE1, PLPP4, CELF2, CCL7, NPW, FOXC1, YKT6, TNFRSF9, TSC22D2, CMPK2, ALDH1L2, GLOD5, SNX7, PRSS16, SIK1, NCF4, ADH1C, CDT1, LMAN2, CEACAM6, PALLD, PGF, RND3, CLIC4, CD8A, STMN3, TUBB2B, GNMT, TRPM2, SSR4, DBF4, PDGFRA, SCGB3A2, FHOD3, TIMP3, CDCA2, HTRA3, XRCC2, IL1B, SIAE, RRAGD, PFN2, NCF2, MX1, ERO1B, FOXN2, PMM1, MAOA, GPR137B, TAP2, PTGIS, LRRK2, CCL4L2, ALDH2, LAX1, CXCR6, FAM149A, TMEM238, IL17RE, BUB1, FHL2, ADGRF1, MFAP5, HOXB3, CAMK2N1, CD81, WIPF1, MYRF, SH3PXD2B, GTSE1, CDC20, FOXK1, SLAMF8, SAMD9, MTURN, PPP1R14D, P2RY10, KIF20B, PLOD2, PHF19, COL5A2, POC1A, TYROBP, NYNRIN, PTPRE, CPXM1, ATP13A3, HOXB4, MTFR2, FXYD5, ADM, PSMB9, NPC2, IL7R, CHEK2, CYP4F11, SELPLG, CAPN8, CSF1R, COL3A1, ZNF92, MTUS1, TBC1D1, CISH, C1QB, VIL1, CACNB3, SCTR, LPAR6, SIGLEC1, SMIM10L2A, SPAG5, ESRP2, ADGRD1, ARV1, LGSN, ISLR, SDF2L1, PLK4, CYP1B1, IRX2, GLT8D2, C16orf89, MALL, SV2A, TCTA, ATP11A, MAD2L1, TMEM80, GLTPD2, MSC, MBIP, HMGA2, SLC20A1, CD14, EME1, CCL28, IFI16, HMGB3, RASA3, RPA3, BAG1, APP, EGLN3, CAD, CREB3L1, FRAT1, B3GNT3, PLN, DPY19L1, CD53, DUSP14, CD55, KCNJ11, WFDC2, C6orf120, HILPDA, SEMA3A, TNFRSF11B, OR2I1, STK17A, ANGPTL4, FAP, PTPRZ1, TOB1, CTSE, CRLF1, SLC46A2, OLFML2B, SLC4A7, GADD45A, ACTR3, RGS1, THEMIS2, DRAM1, ZWINT, KRT23, CDKN2A, SULF2, PRMT6, APOBEC3C, CDHR3, FGFBP1, UNC13D, VSIG2, HSD17B13, PRAME, TMEM59L, IGF2BP2, LGI3, TUBB, MYLK, SELENBP1, C6orf141, KCNQ1, CACNA1H, RPH3AL, H2BC8, KIF18A, LDLRAD3, CES1, CLEC4E, SKAP2, CCDC80, B3GNT5, TNNT1, SMC6, H3C10, CCDC34, VAMP2, F3, INCENP, CCL3L3, KNSTRN, PARP9, WNT4, ANXA10, ELAPOR1, MYBL2, SMOX, NUP210, CXCL9, MTMR11, TMEM59, CHST11, PLAU, KLF2, GZMA, LMNB1, BICD1, ANP32E, ARSL, FURIN, RNASE6, UACA, PIMREG, TFF2, PRRX1, TMEM140, STK4, SIL1, ZYX, ANGPTL2, PLA2G2D, CSE1L, GNG4, GPR34, PALM2AKAP2, SFTPB, RPS6KA2, EPHA4, SH2D1A, IFI44, SLC1A3, ZNF486, DDX60, ITGAX, CDKN2C, GFRA3, NBL1, AOAH, CLSTN1, CEACAM1, CDCA8, ATP8A1, ARHGAP4, AIFM2, STXBP1, EEIG1, GIMAP4, CALHM6, NR1D1, COL6A1, APOD, TRPS1, SPP1, HENMT1, BIRC5, PAPSS2, SERPINA1, HLA-G, CCNF, ITGA2, PARPBP, DUSP9, OLR1, LILRA5, NASP, IL4I1, RCN3, C2, CXCL5, FBXO5, OASL, NINJ2, LMTK1, KIF3C, RAP1GAP, EFHD1, CCDC57, NDNF, ZNF710, PDK3, SLC44A4, ETS1, TPM4, SELENOW, CCT5, SPOCK1, NEMP1, ZBTB4, SHCBP1, HSPH1, CDCA7, DAPP1, CD3E, DNAJC22, TMEM125, NKX2-1, FCGR3A, CERS6, MMP3, CCNA2, CST6, SPRY4, BMAL2, GBP4, ERAP2, EYA2, DSG2, CPXM2, HTR1D, DIAPH3, RHOBTB2, PLLP, SORCS2, SYBU, CLGN, RASSF6, GATM, TUBA1A, ORM2, ZWILCH, SLC22A31, LAPTM5, PTTG1, DOCK11, SSX2IP, PRTFDC1, TMEM132A, MUC1, TUBB2A, DPYD, SPAG1, PRR15, NENF, PPFIBP1, SERPINE1, BMP6, MXRA5, CGAS, DPP7, RAB40C, RECQL, PCDH7, SHH, MSLN, TIAM1, ENTPD3, RNASE1, EPHX1, NRAS, DAB2, JAK3, ABO, PHTF2, DUSP1, ARL6IP6, STK10, G0S2, KIF22, GPR35, ORC6, CHP1, CCND3, SPAG4, CXCL13, CENPH, DIP2B, CDC6, KIF14, SERPINF2, IGFBP2, CLEC5A, SAPCD2, HK3, OAS3, A4GALT, TRIM14, CCR5, ST6GALNAC4, SKP2, FAM111B, HSD17B11, GOLIM4, PHACTR3, UBE2L6, NT5E, FGFR3, BOK, PLA2G12B, EVI2B, DUSP5, SHISA4, CENPU, EIF5A2, ADGRF5, NRP2, POGLUT2, HMMR, PKIG, NCCRP1, VRK2, AURKB, NGEF, DSCC1, OSGIN1, UGT8, C1orf162, AIM2, ADAMDEC1, LMNB2, AXL, TSPAN11, MIS18A, EMILIN1, ZBED2, POT1, C12orf75, ATP2C1, CDC25C, ACTG2, TRIM8, ALOX5, ZNF217, ATAD3C, RHOV, PHLDA1, ANTXR1, PRSS3, PMAIP1, SFTPC, BNIPL, TIMELESS, SPATS2L, OCA2, ZFP36, PHGDH, TRIM29, POLQ, IL1RN, CD63, SPINK1, WDR76, SOSTDC1, DYRK2, LRG1, HOXB7, CD99L2, MIS18BP1, TKT, ADI1, LCP2, HGD, RIBC2, LARGE2, MAP3K5, GSTA1, PDE4D, SSPN, TUBB6, ADH1B, S100A8, PRR15L, CEP55, SLAMF6, TICRR, FASN, PHYHD1, ADAM12, NMNAT2, RHOB, PDPN, SFTPA1, SLC12A8, PDIA3, PPAT, LILRB1, LPIN2, RHPN2, LRRC25, SCNN1G, LNX2, TRPV2, CD200, PLBD1, DONSON, POLR3H, COCH, ANKIB1, COMP, TM7SF2, KRT16, FBP1, IL18BP, GPX7, STYK1, GAS7, LTA4H, TLR1, GALNT3, FAM171B, GEM, AGR2, DDRGK1, NCAPD2, RARRES2, OSR2, FBXW4, SOX2, ACTA2, COL11A1, FST, FADS2, ALDH3A2, SULT1A1, TACC2, CACNA2D2, FLNC, TSPAN1, GMPR, LSG1, EMC10, SLC25A13, HSPA6, EREG, RALGPS2, PBK, PRRG2, SGO1, NBN, MLLT11, CTSL, PROM1, GFUS, CTLA4, UBE2C, KLHDC8B, AKR1C3, NUF2, PRRT1B, MT1G, SOX9, GGT7, SCGB3A1, TGFB3, HLA-DMB, CYFIP2, AQP3, KIF12, APOL4, HSD17B6, MARCKS, PERP, ACADVL, HLTF, LMO3, CXCL10, FAS, CD86, FANCI, SLC47A1, CYTIP, PDCD1, SLC2A10, FAM167A, CRELD2, YEATS2, CPAMD8, RELL1, HOXB2, HMGA1, NEK2, ACTN1, RFC2, EPSTI1, CFAP221, UNG, CEBPD, AMIGO2, FAAH2, SLFN13, DMKN, ARL14, PDP1, SAMD9L, ZNF93, HNF1B, BATF2, SPINK14, TRAIP, GNB4, CHRD, MMP28, ARHGAP30, VWA2, FBXW5, ADSS1, DDX60L, MPDU1, EFNA1, OTULIN, CLDN7, GASK1B, ALDH5A1, ST6GALNAC5, ITGAM, SPC25, KIT, F5, PIK3AP1, BHLHE41, PIP, NMI, ST3GAL5, LCK, GPX8, GINS3, SECTM1, DCLRE1B, PRSS8, CLSPN, ARHGAP11A, RSRC1, CLDN1, PLIN2, GPR183, PER1, EFNB1, RMI2, MOAP1, PGC, ASPH, CHEK1, ASPHD2, CDH15, AIF1, SMC4, FBXO32, SPIRE2, DOK5, CALCA, PLA2G7, P3H4, SKAP1, FOXM1, FRMD5, CDA, WDHD1, MED10, PPDPF, BCAS1, ATRAID, BID, ESPL1, EVA1C, PKP1, SYTL2, ZNF385B, SEPTIN11, PCED1B, NAA38, GINS2, NOTCH2, PIF1, CENPE, TGM2, E2F7, APOL6, GPC6, CD274, SLC4A11, CENPQ, NUP155, TESC, H1-4, C9orf152, SFTPD, SNAI2, PKIA, TNFAIP2, CACNG4, TMPRSS6, SIRPG, VAV3, CDCA5, VEGFC, GDF15, HIGD1B, RARRES1, SLAMF7, TCP11L1, CSAG1, BTG2, ORC1, SOD2, TPX2, PLA2G4F, MS4A4A, AQP7, AKAP12, TPBG, HOXB9, ENO3, GATA3, DPYSL3, KLF10, LILRB4, LAMA4, ACADSB, MUC13, C1GALT1, BRI3BP, MEST, ABCC5, CD207, CA8, AMN, GUCY1A1, FBXO45, KIF20A, KLHL23, IL6R, MLPH, BACH1, ERN2, SLC5A1, DNA2, AUNIP, CXCR4, NID2, CEACAM5, AVL9, PLIN5, PCP4L1, IFIT2, CACNA2D1, TEDC2, KRT80, ERO1A, SEC23A, AFF3, VIPR1, ELMO3, AEBP1, TFPI2, ASPM, PSAT1, TUSC3, NUP205, PAX9, GREM1, CKAP2, AKR1C2, CALB2, PLK1, CASP1, ALOX15B, ZG16B, CTHRC1, SLA, SULF1, OXCT1, BTBD9, CPVL, ALPG, CRY2, EPAS1, RFC4, CDK6, NR0B1, TNFSF13B, WIF1, GABRP, SLC39A14, HYCC1, PRMT8, TRIM69, ZFP36L2, CSRNP1, IFNG, DKK1, SASH3, PADI2, CD4, TAP1, CKAP2L, RHOU, BTK, IQGAP2, IL15RA, RPP25, SMCHD1, IFIH1, CILP2, PFKP, NFKBIE, EML4, CCL2, FOSL1, PARP12, GBP1, FAM133A, PAK2, CRYBG1, CYTH3, TENM1, BBX, APOL3, E2F2, ZBTB18, HCLS1, SLC26A2, COL1A1, HP, SKA2, MAPK6, CENPM, PKMYT1, PRR5L, CALD1, TOP2A, SLC16A5, CD40, CYBRD1, SGO2, IL2RA, FAAP24, LAG3, SLC7A2, SDCBP, CKS2, WAS, PNMA2, ATP11B, RNF145, TCN1, MAGEA6, MEX3D, GPNMB, SMO, ERBB3, CDCA3, PIP5KL1, PIP4P2, TMEM263, EGFL7, PSIP1, NUAK1, CD84, PCYOX1, SUSD2, SMS, B4GALT4, CYP2S1, CDCP1, WDR53, SOD3, GLIPR2, TIGIT, SCD5, HOXB8, PRRX2, APOBEC3B, HSD17B4, B3GALNT1, TMEM171, KLHDC9, CDH3, AGPAT2, MME, MCOLN2, CLU, ARL5B, LRR1, ABCC6, IGFL2, SYCP2, FPR1, SEMA4A, TSPAN4, RAB8B, S100A14, ATAD2, CLEC2B, DUOX1, SLC16A3, LIMD1, FEZF1, ZNF367, LYZ, RGS10, ANKRD65, CSF1, EFHD2, ASPG, ADAMTS4, USP1, KIF15, CDC7, COLGALT1, IL1A, BICC1, RHBDL1, LDHD, CMTM3, PDCD1LG2, ZNF880, DDIAS, AREG, ZNFX1, CDR2, MOB3B, NUDT14, SLC26A9, RCOR2, TFEC, NRM, HOPX, OAS2, CABLES1, PTN, LARP6, MMP10, TMEM38B, CENPK, MYO5A, DEK, C3, IRF1, TROAP, BIRC3, SUGCT, PLEKHB1, DAAM2, FABP6, BCAT2, HOXB5, TTC9, LGALS1, VAV1, LZTS3, CHSY1, SLC9A7, FKBP11, FGL2, CMKLR1, PSMB8, C4orf46, FBLN1, XAF1, HAUS6, MKI67, SLC7A8, CXCL6, ID1, KIF11, NCAPH, G2E3, ITGA11, SLC34A2, VTCN1, CAPN5, PSME2, TFRC, FN1, SPHK1, GALNT14, TPT1, GPD1L, AK4, SLC16A14, ARSD, AKR1C1, ZDHHC9, CTSH, PARM1, ARRB1, CDH24, STARD10, ITGB8, LAMC2, TMEM91, MLF1, NCAPD3, COL16A1, PMVK, KRTCAP3, LRPAP1, STC2, DHRS9, ADAMTS2, OBSL1, KNDC1, VCAN, MDFI, TDRP, TGFB2, NKG7, CIT, NHERF2, GFPT2, XRN1, HMGB2, PLEKHO2, CCNB2, RRM2, NPNT, IDUA, PLXNC1, C11orf96, FYB1, PTAFR, PLEK, MARCKSL1, PYROXD2, IL2RG, SFTA2, COX4I2, MECOM, PPT2, MTHFD2, C1orf53, NPAS3, TSPAN2, FKBP10, SLC16A4, SYNJ2, PRSS23, ZNF267, ETV4, HUNK, ICAM5, CHAF1B, SNX30, PAK3, LOXL2, TENT5A, PGM2L1, FAM220A, WFDC3, TNFSF10, THY1, PLXNA2, IRS2, ASAP1, STMN1, PRKCA, ARHGAP18, BORA, SCNN1A, TMPRSS2, CXCR3, KCNK1, CMAS, SHMT1, HLA-DQA1, TMEM150A, OPA1, HSD17B14, ELOVL6, MTARC1, CALU, INPP4B, SHE, NETO2, FANCD2, GAS1, GJB5, CENPI, SERPINE2, DLC1, SEC14L6, IQGAP3, DOCK10, CCL19, KLF6, ECT2, GEMIN2, TMEM176A, TSPYL5, GALNT6, TARS1, SYT7, MUC4, PECR, TAGLN, MCM10, BRDT, SMDT1, COL12A1, EMP2, APOC1, H3C2, GYG2, FMO5, RUNX3, CXCL11, RORC, CD3D, SAP30, BCL2A1, WARS1, PTPRC, SAMD4A, FLRT3, GGTLC1, PLAT, KGD4, WFDC12, TLR6, KBTBD12, GPR37, TINAGL1, FAM3B, CXCL1, LCP1, CRYM, PRDM16, CCL26, PRKAB1, PLXNA1, MXD1, BPIFA2, IGFBPL1, VSIG4, TSTD1, CLMN, COL1A2, CXCL16, LPL, RIGI, IGSF6, PDLIM3, IL36RN, KNTC1, SPDL1, IFI6, WDR62, CD163, TOPBP1, DNMT1, RBL1, CRB3, ZBTB10, GOLT1B, ADD3, IDO1, HMGCS2, SPAG7, TMEM51, MAGEA3, PLA2G1B, PTK6, SPC24, MILR1, ELN, SLC16A12, ASPN, H2AC11, MS4A6A, SP6, RASD1, APOL2, CDK2AP2, EEIG2, FCER1G, ANKRD9, GADD45G, ROR2, FSTL1, SKA3, ZSCAN31, NAPSA, PLSCR1, AGER, PON3, SRD5A1, CXCL12, DSTN, SERPINF1, LTBP3, CD109, SH2D4A, SYTL1, IL20RB, PPP1R1B, CYB5A, MRPS25, METRN, EMCN, SASS6, GKN2, CCL11, TFAP2A, PSRC1, COL25A1, HJURP, RNF208, HS2ST1, BCAM, DNTTIP1, TMEM45A, ALYREF, IRS1, SOX21, SRPX2, FIGNL1, CCN1, PC, MAP7D3, HPS3, CCDC90B, SFTPA2, PPP1R13B, FAM171A2, EPHB2, SLC2A6, VRK1, FSTL4, PRR11, ADAM19, TBC1D4, EVI2A, CENPF, AOC1, CD163L1, NNMT, ZNF229, FAM20A, STC1, ERICH2, TMEM158, EPB41L2, ADAMTS12, GNA13, SLC16A1, STEAP2, MAFB, SLC2A1, CABYR, IFI27, EIF4EBP1, COL17A1, CLIC6, MCM7, MCM4, ADORA1, BAMBI, CCDC71L, TNFRSF10C, SEPTIN3, OGFRL1, IL32, PRKD3, ZYG11A, HSD17B8, SEMA7A, IGF2BP3, DAPK2, SERPINB9, AHCYL2, TMED6, HDGFL3, EMP3, EPDR1, DUSP2, ERCC6L, MT2A, EPHX3, RIPK2, CRISPLD2, HMGCS1, SLFN5, BATF3, MFSD2A, ATP11C, TLCD2, FBLN2, CKB, ATOH8, TPST1, TLR8, NCS1, MMP9, PFKFB4, C1orf210, FCGR2A, MAPK15, SPSB2, TMEM65, MAGEC2, CPD, ULBP2, GPRC5A, FOLR1, LTBP1, NRIP1, IRF8, GJB3, CDKN3, LUM, CNTROB, FUT6, ADA, KCNE4, BICDL2, LXN, HPDL, C1orf116, MEDAG, GRAMD2A, DMTN, CHRDL2, CCT6A, CDC25A, C1QTNF1, NUP62CL, MCUB, AFAP1L2, MSMB, MYEOV, SPINK5, PPP1R14C, CP, CTSD, CCNB1, ZNF256, GPCPD1, SCNN1B, CDK1, CITED2, MTARC2, TRIO, PILRA, MYO1E, KIF1C, PTPN22, LOX, MAD2L2, NOP53, TNNC2, PTGS1, GPR68, SKIL, RNF213, GPR39, COL5A1, PHPT1, DTL, LAMB1, DLGAP5, SLC6A8, UPP1, CCL5, ALDH6A1, VAPA, ORM1, C5orf34, NT5C3A, SQLE, ATP1B3, STIL, CBX6, NEURL1B, CD72, SLC5A8, DPM3, RAB7B, MMP2, ABCA1, GPRC5C, MSR1, CSTA, FAM174B, HS3ST1, LPAR1, C1QA, CYB5R3, SAMSN1, B3GNT2, MARCHF1, HES1, RAB32, AHR, ST8SIA4, TGFBI, AGPS, MCM6, MMP7, TNFAIP8, RSAD2, CHIA, NCEH1, EXO1, LPXN, RENBP, GALNT5, KIF23, ABRACL, RILP, ACAP2, CFI, ITGA5, FN3K, ANKRD22, INA, ANKRD29, DHCR24, CEMIP, MICB, SIRPA, SNED1, RAB42, APOE, PXDN, HASPIN, CFAP251, TNC, SNAI1, SRGN, ENPP1, DDIT4L, ARHGEF6, HLA-DQA2, TPM1, ODC1, CDC45, MDFIC, FOS, SORBS2, SLC5A3, CYB5R1, TNS2, PSPH, SACK1E, H2AX, ABHD14B, SFRP4, SYT11, ALOX5AP, PYGL, PIM3, MS4A7, NQO1, HAGH, ABHD14A, SCEL, HNF4G, SMPDL3B, ASF1B, GJA1, DACT2, ADAM28, RHOBTB3, NLRC5, H2AZ1, CORO1C, IFI44L, MFAP2, RAB17, DIO2, UBTD1, LY96, SEMA3C, MMP11, CILP, TAGAP, PLK2, BORCS7, AZIN1, KDELR3, IL1RAP, SLC2A3, SMIM22, KPNA2, RHEBL1, GAS2L3, MTHFD1L, SH2B3, PAQR4, GREB1, EZH2, CHAF1A, UCK2, MAST4, BUB1B, TNS4, NOSTRIN, LHFPL2, P3H2, AQP4, PPIB, VNN2, XPOT, GBP2, DSE, PXMP4, PLA2G10, MMD, HOXB6, VCAM1, SLC48A1, WTIP, GLIPR1, HPN, RCC2, PKDCC, TSC22D3, PTPN7, KIF18B, CD96, MTPN, BAIAP2, INSIG1, PCNA, MMP13, ABCC2, CTSV, CYBB, VIM, ITGA6, GZMB, IL23A, TRNP1, SUCNR1, FBXL15, CCN4, C4BPA, PPARG, MPP1, NR4A2, MELTF, SH3BGRL2, NDC80, PKIB, INHA, ITGAV, HK2, FNDC3B, SLC39A4, SPI1, GMNN, ROBO1, SLC14A2, PHLDB2, SPARC, PGK1, CCR1, STUM, PCSK2, MPEG1, TYMS, PIGT, ISG15, LIMS1, STEAP1, TSC22D1, ANKRD1, RFC5, MAST2, FBXO2, SLC22A3, HERC5, DCXR, TRAPPC1, FBN1, INMT, CDKN2D, PEBP4, ABCC4, RNF39, TESMIN, PLAAT4, SIGLEC9, MSRA, IL2RB, CBR3, TPPP, TMEM63B, CCDC69, NCKAP1L, NDRG1, FAM3C, ZBTB16, GIMAP2, MYH14, TMEM98, SLC7A5, CCSAP, ZNF107, PIM2, IRX5, SDS, LGALS4, TSPAN7, ANO1, SFRP2, COXFA4L3, ITGA9, STAB1, DST, WNT2, TNFSF15, COL7A1, SLC1A1, NEDD4L, USP18, E2F8, GMPS, MED11, MAP1B, NR4A1, CBR1, MASTL, GJB1, KLHL7, PTPRU, SLC38A1, POLE2, PRKDC, RASAL2, TNFAIP6, NABP1, IFI35, PNKD, STK39, MCM2, PDK1, FRMD6, GAL3ST4, IL10RA, TMC4, MET, BIN2, KCNN4, KLHDC7B, GLS, NUDT1, SNX10, GBP5, UBE2T, PEG10, PPP1R18, CD151, SAA1, AQP9, GBP3, CATSPER1, TRAF1, P2RY6, PGAP3, FOXJ1, COTL1, SLC16A11, POGLUT3, TCF7L1, TMEM163, DOCK2, BLM, LYPD3, TMPRSS11E, GSTP1, EIF2AK2, ELK3, UBE2S, BRIP1, ATP2C2, AGA, MISP, AGR3, HOXA3, OSBPL8, CENPA, PSCA, VEGFD, PLEK2, HLA-B, RHBDF2, MT1X, CTSK, MMP15, CPM, RACGAP1, CD6, TACC3, BPIFB2, ZKSCAN1, LYPD5, GOLT1A, FSCN1, H1-3, CXXC4, GNPTG, CCL4, APOBEC3G, BHLHA15, ALDH1B1, CIP2A, HAPLN3, FNDC1, IL18, MAGEA12, MUC16, SNX6, EVPL, RTP4, MGST1, ETV7, NDC1, C3AR1, DOK2, FCHO2, PAX7, H2AC13, FANCA, SYNDIG1, AQP5, VNN1, ALPL, ELOVL7, LIMD2, RFTN1, ABCC3, EGFR, GJB2, PTPRH, PAM, SELL, SLFN11, IFIT1, OTULINL, MCM3, DEPDC1, RAB25, ABCA3, RFC3, TSPAN33, DNM1, SERPINB5, PKP2, DCBLD2, DENND5B, UNC13B, GPR176, GGT6, PCLAF, AURKA, FCGRT, FCGR1A, LAP3, HIF3A, CALHM2, FERMT3, ZNF467, RIC1, ANLN, VGLL1, HOMER1, GNPNAT1, TNFSF13, PLEKHO1, TWIST1, MCM5, CSF2RB, TMPO, SACK1D, ALDH3B1, FUOM, ARL4A, QPCT, NCAPG, TIMP2, B3GNT8, SNX8, RFLNA, RAP2B, HSF4, EPS8L2, SIGLEC10, PBXIP1, GGH, CXCL8, KLHL5, RASSF7, SLC27A3, C2CD4A, NCAPG2, CTSB, MAF, MB, STK38L, ITGB2, TSPAN5, PMF1, IL22RA1, GNA12, RAB6B, KCNS3, HROB, POSTN, CST7, PLA2G4A, FCGR2B, NOXA1, KIF4A, SH2D2A, WNT3, KIF2C, DPYSL2, SLC15A3, TRIP13, CD24, CLMP, CLEC3B, CENPW, FOXA2, PATL1, BARD1, SMIM3, SKA1, SPP2, CD7, RAD51AP1, IRF5, EMILIN2, MNDA, ASAH1, SPOCD1, COL6A2, FAAH, CYTH4, TTYH3, SPTSSB, TNFAIP3, CD300A, GPR171, PDLIM5, GLRX, APBB1IP, TFCP2L1, SAMHD1, CRTAC1, CRABP2, LAIR1, NEFH, RANBP1, OSBPL3, TALDO1, STAMBPL1, ERP29, FOXE1, TK1, IGFBP3, SEC11C, CYP4B1, AP1S2, CORO1A, ATP1B1, PLD1, TRIB3, C1QC, CLIP2, LAMP3, MT1H, DSP, TIPE2, IL1R2, CLDN10, NHS, DSC2, RPL39L, SMC2, SPON2, USP27X, C5AR1, CAVIN2, S100P, TBC1D2, TNS3, PANX2, HCK, NCOA3
Column: IJOG-2026-4944325-s011.xlsx-C1_vs_C3-Unnamed_0

Genes (645): C1GALT1, PEG10, GSR, CCL4L2, MDK, SACK1D, TMPRSS13, TPX2, ODC1, UBE2L6, CD2, EVI2B, PNMA2, SLC16A4, ASF1B, RRAGD, FABP3, CD6, CDK1, IRS2, PTAFR, LHFPL2, SOX2, MS4A6A, B3GNT6, LCK, COL1A1, TGM2, PHACTR3, PDE4D, IFIT1, GZMB, GAL3ST4, CD86, CDC25B, IL18BP, TNC, SLC1A1, EGR1, ALOX5AP, SORCS2, SLC7A2, LPL, TMEM59L, TUBB2B, TPM1, TREM2, AGA, CPVL, MUC1, GADD45G, GREB1, IL2RG, RAP1GAP, DCXR, UCHL1, ARHGAP30, NPAS3, BIN2, HOPX, CD24, PTTG1, BIRC5, CX3CL1, SLC5A8, GJB2, LAPTM5, TPSAB1, IGFBP2, COL12A1, TSPYL5, GBP1, PXDN, IFIT3, AOC1, CYBB, CACNA2D2, AMN, LAIR1, APOE, MAOA, GALNT3, PLAC8, TALDO1, ACY3, PLIN2, CCR5, TOP2A, OR2I1, GPRC5C, PAX7, IFI27, DPYD, TFPI, CST6, BCL2A1, RASGRF1, IRX3, EGLN3, KRTCAP3, AKR1C2, IL1B, PGD, PLEKHO2, SFTPA1, G0S2, RHBDL1, SLPI, PPP1R18, BATF2, AURKA, TMEM150B, AQP3, ALCAM, GALNT6, TSPAN11, APOD, C1QC, ZBED2, SLC5A1, CCRL2, MCEMP1, LILRB1, OAS2, NCEH1, HK3, PIK3AP1, CORO1A, C1orf162, ABCC3, GLTPD2, ANKRD22, MMP9, BHLHE41, FOXA2, MS4A4A, GBP4, TCIM, LGALS4, GUCY1A1, LCP2, GPRIN2, ADORA1, CLU, GNB4, AKR1C1, C4BPA, RUNX3, LST1, C5, ATAD2, SLC60A1, C2CD4A, LRPAP1, MMP12, PAPSS2, KRT6A, ZNF486, S100P, GZMA, SLC16A12, CLDN18, FOXJ1, SAMD9, UBE2C, TNNI2, TNFRSF19, EIF4EBP1, SFTA2, SIGLEC10, NCKAP1L, CD3D, RNASE6, IER3, ALDH1A1, CCR1, PEBP4, ALDH6A1, SLC6A20, COL25A1, WARS1, CD52, LRRN4, MTARC1, PCP4, RAB42, LIF, TSPAN7, BNIPL, IFIH1, MGST1, ATOH8, TAC4, ANKRD1, MPP1, HLA-DRA, C1QB, IGSF6, GPR34, CXCL10, PPP1R14D, VCAM1, SELPLG, AOAH, SAMSN1, LSP1, RGS1, ALOX5, MRC1, COL6A3, LIMD2, INPP5D, FGL2, ORM2, NKG7, TENM1, EPHX3, DMBT1, CCL4, CDH15, ALDH3B1, TAP1, CD4, MSR1, CD84, OAS3, SHISA3, LILRB3, APOL1, PLBD1, STAB1, OSGIN1, SLC11A1, WAS, LRRC25, COL5A2, NMNAT2, RTKN2, SCNN1B, MXRA5, NFKBIZ, EMC10, EMP3, APBB1IP, MMP7, KCNJ15, CYP27A1, GPR68, ISG15, CD7, FURIN, SEMA3C, MYBL2, PLA2G7, C2, APOC1, SIGLEC1, PKP1, ABCA1, SOX9, POSTN, SLC14A2, HPN, BTK, COLEC12, CD300C, STMN3, TNFAIP2, MARCO, NEDD4L, FCGR3A, SHISA2, CDK2AP2, IFI44, GSTP1, PLD3, STAT1, PBXIP1, AKR1C3, WIPF1, ITGA2, CD274, C12orf75, SCD5, OSM, C3AR1, LILRB4, MYRF, APOL6, SLAMF8, IL4I1, CYTIP, ALDH3A1, RHOBTB2, RNASE2, SLC7A7, FYB1, PLAAT4, ADRA2A, BCAS1, PANX2, SCEL, SELENBP1, CD83, CBR1, LYZ, KIFC1, SPON2, CXCR4, HLA-DPA1, WNT4, VAV1, CEACAM5, SPNS2, CCN1, MS4A7, CLMP, GPNMB, C1QA, LGSN, SCGB3A2, FGD3, UGDH, HSD11B1, SLC7A11, EPHX1, MMP2, CASP1, PLXNC1, SLC22A31, SCNN1G, HAS3, SNX10, CSF3R, TCF19, ISLR, TNFAIP3, SERPINF2, IDUA, CSF2RB, CDH3, DDX60, BMP5, KLF15, MSLN, SLC15A3, PIGR, CD37, PILRA, SYBU, ALOX15B, EGR2, RNF145, COL1A2, CBR3, GOLIM4, PIGT, MMP14, BRDT, HAPLN3, NR0B1, TACC2, RASSF2, CLPSL2, CD300A, LPXN, FPR3, TGFBI, TSKU, ITGAX, SYT7, PGC, SASH3, CMKLR1, SPOCK2, SLC2A3, CAPN9, RGL1, IFIT2, GPR137B, FOLR1, PLSCR1, DOCK8, PLK2, CCL18, HLA-DQB1, SCNN1A, MARCKS, COLGALT1, PCSK2, PLEK, LRRC31, CCL5, PDIA3, FOXC1, ARHGAP4, SELL, SLC1A7, SLC4A4, ALDH3A2, CCL2, CSF1, IRF8, FUOM, ARHGEF6, LCP1, RND1, TMEM9, NRGN, COL3A1, CLIC3, CD69, SPN, SLC43A3, CES1, NTN4, SPP1, IQGAP2, PSMB9, GJA1, HGD, GPX2, IL7R, TMEM92, TIPE2, PKIG, SLAMF7, PLAU, SLC13A2, NCF4, AIF1, GLS, LILRA5, FMO2, GPCPD1, WFDC2, IRX5, SMPDL3B, SAMD9L, SIRPA, MELK, FABP4, AQP9, HLA-DOA, RARRES1, SAMHD1, GMFG, SLCO2B1, C9orf152, MX1, ADAMDEC1, CXCL9, ATP1B1, PTPRC, IL10RA, PLA2G10, HLA-DQA1, SDS, MYO1F, SLA, IRX2, EMILIN1, FERMT3, STMN1, SIGLEC14, LOC102723407, CXCL11, CD8A, CCDC80, C5AR1, CCL19, VIL1, FBLN1, MNDA, SRGN, G6PD, GLIPR2, PDPN, GPR183, FUT6, C1orf53, RORC, CYP4F11, FPR1, ADRB2, NR0B2, CLEC7A, CA8, PLEKHO1, IL32, LILRB2, CRLF1, OLR1, HLA-DPB1, CDCA5, RTP4, GGT6, HENMT1, ACHE, FAM3B, NMB, CPA3, TFPI2, RSAD2, KCNK5, HMOX1, DAB2, ABCG1, ARRDC4, PALM2AKAP2, NCF2, CD96, GIMAP4, MRC2, SERPINF1, CLEC2B, TYROBP, NAPSA, CXXC4, TFRC, FYN, OSCAR, RENBP, NCOA7, VSIG4, TPSB2, POLR3H, RASD1, CLDN2, BCAM, ORM1, BHMT2, CDCA7, FXYD4, TNFSF10, ITGAL, TNFSF13B, CST3, GBP5, CCL8, PLA2G2A, SPI1, KCNE4, PIM2, C16orf89, COL5A1, NFAM1, SULF1, KCTD12, IFI44L, AMBP, GRK3, HCLS1, CD40, FCER1G, SERPINA1, TAGAP, DOCK11, CD163, PARM1, ZG16B, IL2RB, LRP2, COXFA4L3, CXCL12, AGR2, GKN2, CYTH4, STEAP1, NEURL1B, SFTPB, CTHRC1, CLIC4, EPSTI1, FGR, LAT2, ANGPTL2, MPEG1, MKI67, CD3E, COTL1, VCAN, SLC26A9, EFS, BARX1, CABYR, PKDCC, INHA, FASN, TOX3, TRPV2, DOCK2, PRR15L, APOL3, AMIGO2, AURKB, CD53, TNNC2, LY86, CYS1, TSTD1, ITGB8, AVPI1, THBS2, HTRA3, IRF5, CD5, HK2, CSF1R, HCK, HMGB3, NQO1, ITGAM, DOCK10, ARHGAP9, HLA-DMB, NBL1, BAMBI, OTULINL, EBPL, CSTA, OASL, MMD, SFRP2, APBA2, NEDD9, FBXO2, HAVCR2, NENF, NPW, DOK2, LAG3, LTB, ID2, CD14, TPPP3, ITGB2, IRX6, SIGLEC9, IRS1, HLA-DRB1, ABI3, CCL3L3, FN1, HERC5
Column: IJOG-2026-4944325-s011.xlsx-C2_vs_C3-Unnamed_0

Paper: PMC13633477 (part 1 of 2)
